Paper: PMC10253293
Source: Rummagene, which extracts columns of genes from supplementary tables. Genes are given as human symbols even where the study used another organism, and not in the table's order.

Column: ijms-24-09435.nxml--Gene_Names
Caption: levels were calculated based on the 2−ΔΔCT method. The primer sequences are presented in **Table 2**  Sequence of target gene primersGAPDHBAXBcl2Caspase3Caspase9Claudin1FASGSTGPX1HO-1OccludinSODZO-1
Genes (7): BAX, FAS, GAPDH, GPX1, HMOX1, SOD1, TJP1
